Paper: PMC7532211
Gene lists read by software from the paper's tables and supplementary files (Rummagene). Names were converted to human gene symbols, whatever the organism studied; row order is not kept.

Column: 41467_2020_18742_MOESM4_ESM.xlsx-Fig_2c-Fig-2c_Comparison_of_performance_of_bivariate_models_in_predicting_irAE_for_all_combinations_of_the_top_10_irAE_ROR_significantly_correlated_genes-
Genes (8): CTSW, GZMK, ADPGK, SH2D1A, PTPRCAP, CRTAM, CD8A, LCP1

Column: 41467_2020_18742_MOESM4_ESM.xlsx-Fig_2c-Unnamed_1
Genes (8): CD8A, KIR3DL2, SH2D1A, CTSW, PTPRCAP, GZMK, CRTAM, ADPGK

Column: 41467_2020_18742_MOESM4_ESM.xlsx-Fig_S7-Unnamed_1; 41467_2020_18742_MOESM4_ESM.xlsx-Fig_S8a-Unnamed_1
Genes (9): ADPGK, CRTAM, CD8A, PTPRCAP, CTSW, GZMK, SH2D1A, LCP1, KIR3DL2
